Paper: PMC10701770
Gene lists read by software from the paper's tables and supplementary files (Rummagene). Names were converted to human gene symbols, whatever the organism studied; row order is not kept.

Column: MOL2-17-2565.nxml--Gene_name
Caption: significantly deregulated circRNAs in each of the three DEA analyses are listed in Table **1**  Ten most significantly deregulated circRNAs in various DEA settings. (A) Patients and healthy controls. (B) Higher‐ and lower‐risk MDS patients. (C) Patients with an SF3B1 mutation and those with no mutation detected. The top 10 circRNAs were selected and sorted according to FDR valuesMETRNLEBF1PPM1LFAM185AARPP21SLCO5A1SKIDPP10WWP1PARP12CHST15TMTC2PDE3BCOL24A1SFMBT2RTN4MIR646HGSLAIN2FNDC3BNFATC3ZNF91ZEB1ZNF124DNAJC3SLTMBARD1ERICH1ARHGAP32ATP8B4
Genes (28): ARHGAP32, ARPP21, ATP8B4, BARD1, CHST15, COL24A1, DNAJC3, DPP10, EBF1, ERICH1, FAM185A, FNDC3B, METRNL, NFATC3, PARP12, PDE3B, PPM1L, RTN4, SFMBT2, SKI, SLAIN2, SLCO5A1, SLTM, TMTC2, WWP1, ZEB1, ZNF124, ZNF91
